Paper: PMC4297409
Source: Rummagene, which extracts columns of genes from supplementary tables. Genes are given as human symbols even where the study used another organism, and not in the table's order.

Column: 40478_2014_167_MOESM1_ESM.xlsx-Supplementary_Table_1-Exons_560_genes
Genes (555): ABCB1 ABCC2 ABCC4 ABCG2 ABI1 ABL1 ABL2 ACSL3 ACSL6 ACVR1B ADAMTSL3 ADGRA2 ADGRL3 AFDN AFF1 AFF3 AGTRAP AKT1 AKT2 AKT3 ALK ALOX12B AMER1 ANXA7 APC AR ARAF ARFRP1 ARHGAP26 ARID1A ARID1B ARID2 ARID5B ARNT ASCL1 ASXL1 ATIC ATM ATR ATRX AURKA AURKB AURKC AXL B2M BAP1 BCL2 BCL2A1 BCL2L1 BCL2L12 BCL2L2 BCL6 BCOR BCORL1 BCR BIRC2 BIRC3 BLM BMPR1A BMX BRAF BRCA1 BRCA2 BRD4 BRIP1 BUB1 BUB1B CADM2 CAMK1D CARD11 CARS1 CAV1 CBFB CBL CBLB CBLC CCDC6 CCND1 CCND2 CCND3 CCNE1 CD274 CD58 CD79A CD79B CDC73 CDH1 CDH2 CDH20 CDH5 CDK1 CDK12 CDK2 CDK4 CDK5 CDK6 CDK8 CDK9 CDKN1A CDKN1B CDKN1C CDKN2A CDKN2B CDKN2C CDX1 CEBPA CHEK1 CHEK2 CHUK CIC CIITA CLTC CLTCL1 COL1A1 COP1 CREBBP CRKL CRLF2 CRTC1 CRTC2 CSF1R CTNNA1 CTNNB1 CUBN CUX1 CYLD CYP1B1 CYP2C19 CYP2C8 CYP2D6 CYP3A4 CYP3A5 DAXX DBN1 DDB2 DDIT3 DDR1 DDR2 DDX5 DDX6 DEPDC5 DICER1 DIS3 DLC1 DMD DNMT1 DNMT3A DOT1L DPYD EED EGFR ELF3 EP300 EPHA1 EPHA3 EPHA4 EPHA5 EPHA6 EPHA7 EPHA8 EPHB1 EPHB4 EPHB6 ERBB2 ERBB3 ERBB4 ERBIN ERC1 ERCC2 ERCC3 ERCC4 ERCC5 ERCC6 ERG ESR1 ESR2 ESRP1 ETV1 ETV4 ETV5 ETV6 EWSR1 EXT1 EXT2 EZH2 FANCA FANCB FANCC FANCD2 FANCE FANCF FANCG FANCI FANCL FANCM FAS FBXO31 FBXW7 FCGR3A FCHSD1 FCRL4 FES FGFR1 FGFR2 FGFR3 FGFR4 FH FHIT FKBP9 FLCN FLNB FLT1 FLT3 FLT4 FOXA1 FOXL2 FOXO1 FOXO3 FOXO4 FOXP4 FSCB FUBP1 FUS FYN GATA1 GATA2 GATA3 GATA4 GATA6 GLI1 GLI2 GLI3 GMPS GNA11 GNAQ GNAS GOPC GPC3 GSTM5 GSTP1 GUCY1A2 H3-3A HGF HIF1A HIP1 HLA-A HLA-B HNF1A HOXA3 HRAS HSP90AA1 HSP90AB1 ID3 IDH1 IDH2 IGF1R IGF2 IGF2R IKBKE IKZF1 IKZF3 IL21R IL6ST IL7R INHBA INPP4B INSIG1 INSR IRS2 ITK ITPA JAK1 JAK2 JAK3 JUN KAT6A KAT6B KCNIP1 KDM5A KDM5B KDM5C KDM6A KDM6B KDR KEAP1 KIAA1549 KIT KLF6 KMT2A KMT2C KNL1 KRAS LCK LIFR LMO1 LMO2 LMO3 LRP1B LRP2 LRP6 LTK LYN MAGI1 MAGI3 MALT1 MAML2 MAN1B1 MAP2K1 MAP2K2 MAP2K4 MAP3K1 MAP3K5 MAP3K7 MAP3K8 MAP3K9 MAPK1 MAPK3 MCL1 MDM2 MDM4 MECOM MED12 MEF2B MEN1 MET MITF MLH1 MLLT11 MMP11 MMP14 MPL MRE11 MSH2 MSH6 MSN MTHFR MTOR MTUS2 MUTYH MYB MYBL1 MYC MYCL MYCN MYD88 MYH1 MYH11 MYH9 NBN NEGR1 NF1 NF2 NFE2L2 NFKB1 NFKBIA NFKBIZ NKX2-1 NOTCH1 NOTCH2 NOTCH3 NOTCH4 NPM1 NPRL2 NPRL3 NQO1 NR4A2 NRAS NRP2 NSD1 NTRK1 NTRK2 NTRK3 PAK3 PAK5 PALB2 PATZ1 PAX5 PBRM1 PDCD1LG2 PDGFRA PDGFRB PDPK1 PER1 PHF6 PHLPP2 PHOX2B PIK3C2B PIK3CA PIK3CG PIK3R1 PIM1 PKHD1 PLCG1 PML PMS1 PMS2 PNRC1 PPARG PPP2R1A PRAME PRDM1 PREX2 PRF1 PRKAR1A PRKCI PRKCZ PRKDC PRKN PRPF40B PRPF8 PSMD13 PTCH1 PTCH2 PTEN PTK2 PTK2B PTPN11 PTPN12 PTPN13 PTPRD QKI RACK1 RAD21 RAF1 RANBP2 RARA RB1 RBL2 RBM10 RECQL4 REL RET RHEB RHOH RHPN2 RICTOR RNF213 ROBO1 ROBO2 ROS1 RPL26 RPN1 RPTOR RSPO2 RSPO3 RUNX1 RUNX1T1 RUNX3 RXRA SBDS SDHA SDHAF2 SDHB SDHC SDHD SEC31A SEPTIN5 SEPTIN6 SETBP1 SETD2 SF1 SF3B1 SGK1 SGK3 SH2B3 SIX4 SLC19A1 SLC22A2 SLCO1B3 SLITRK6 SMAD2 SMAD3 SMAD4 SMARCA4 SMARCB1 SMC1A SMC3 SMO SOCS1 SOD2 SOX10 SOX2 SOX9 SP3 SPTAN1 SQSTM1 SRC SRGAP3 SRSF2 SSX1 SSX2 STAG1 STAG2 STAT3 STAT6 STIL STK11 SUFU SULT1A1 SUZ12 SYK SYT1 TARBP2 TBX22 TCF3 TCF4 TCF7L1 TCF7L2 TEC TENT5C TERT TET1 TET2 TET3 TFDP1 TFG TGFBR2 TIAM1 TMPRSS2 TNFAIP3 TNFRSF11A TNFRSF14 TNKS TNKS2 TOP1 TP53 TP63 TP73 TPM4 TPMT TRIM24 TRIM33 TRIM62 TSC1 TSC2 TSHR TYMS U2AF1 UGT1A1 UMPS USP9X VHL WAS WRN WT1 XPA XPC XPO1 YAP1 ZBTB16 ZMYM2 ZNF217 ZNF668 ZNF708 ZRSR2

Column: 40478_2014_167_MOESM1_ESM.xlsx-Supplementary_Table_4-Hugo_Symbol
Genes (1447): AARS1 ABCA12 ABCA13 ABCA5 ABCB1 ABCB8 ABCC2 ABCC4 ABCC5 ABCG1 ABCG2 ABCG5 ABHD18 ABL1 ABLIM1 ABR ABTB3 ACP6 ACSM2A ACTN1 ACTR8 ACY3 ADAM28 ADAM29 ADAM30 ADAM9 ADAMTS12 ADAMTS16 ADAMTS17 ADAMTS18 ADAMTS4 ADCY4 ADGRB2 ADGRE2 ADGRV1 ADRA2A ADRA2B AGAP9 AGL AGPAT1 AGRN AGTPBP1 AHNAK AHNAK2 AIFM3 AJM1 AK4 AKAP11 AKAP6 AKAP8 AKAP9 ALDH1B1 ALDH1L1 ALDH3A2 ALG8 ALMS1 ALPK2 AMOTL1 AMPD2 AMT ANGEL2 ANK1 ANK2 ANK3 ANKDD1A ANKRD26 ANKRD27 ANKRD30A ANKRD37 ANKRD40 ANKRD44 ANKRD49 ANKRD50 ANKS1A ANO1 ANO3 ANO4 ANXA1 ANXA8L1 AP1AR AP1B1 AP2A1 AP3B1 AP3D1 AP4B1 APBB2 APOBEC4 ARB2A AREL1 ARHGAP11B ARHGAP24 ARHGAP26 ARHGAP31 ARHGAP32 ARHGEF12 ARHGEF5 ARID1A ARID1B ARL17B ASCC2 ASH1L ASIC1 ASNSD1 ASPM ASTN2 ASXL3 ATAD5 ATF7 ATG101 ATG2A ATOSB ATP10B ATP11B ATP13A5 ATP2A1 ATP2A3 ATP2B1 ATP6V0A4 ATP8A1 ATXN1 ATXN7L1 AVEN AVPI1 B4GALNT3 BABAM1 BACH1 BAGE BAHD1 BAIAP3 BBS1 BBS10 BBS9 BCHE BCL11B BCL2L1 BCL9 BCL9L BECN1 BEGAIN BIN2 BLOC1S1 BLOC1S4 BMP1 BMP2K BMP5 BNIP3 BRCA2 BRD1 BRD10 BRD2 BRD4 BRF1 BRMS1 BSN BTBD1 BTBD2 BTBD7 BTN1A1 BTN2A1 C11orf16 C5orf22 C6orf47 C7orf25 C8A C8B CA1 CA2 CAAP1 CACNA1C CACNA1E CACNA1G CACNG1 CAD CAGE1 CALB2 CAMK2B CAMK4 CAND1 CANT1 CAPN11 CARD16 CARS2 CASKIN1 CASP4 CASQ2 CAST CATSPER3 CATSPERT CATSPERZ CBLL1 CCAR2 CCDC163 CCDC171 CCDC180 CCDC7 CCDC70 CCDC85A CCDC87 CCL11 CCL16 CCL20 CD109 CD163L1 CD300C CD72 CDAN1 CDC42BPB CDC5L CDC7 CDCP1 CDH17 CDH7 CDK11B CDK13 CDK9 CEBPZ CELA3B CELSR2 CEP120 CEP152 CEP162 CEP170B CEP295 CEPT1 CFAP100 CFAP43 CFAP65 CFH CFI CFTR CGNL1 CHD3 CHD4 CHD5 CHERP CHMP7 CHORDC1 CHPT1 CHRNA3 CHST12 CHST2 CHST9 CHTF18 CIRSR CIZ1 CLASRP CLCA1 CLCN1 CLCN3 CLDN20 CLGN CLIC1 CLIP1 CLK1 CLK3 CLOCK CLSPN CMIP CMKLR1 CMPK2 CMYA5 CNGA4 CNNM1 CNOT1 CNOT9 CNTN1 CNTN5 CNTNAP5 COBLL1 COL12A1 COL21A1 COL22A1 COL24A1 COL25A1 COL27A1 COL28A1 COL5A1 COL7A1 COL8A2 CPEB4 CPSF3 CPT1A CPT1C CR1L CREB3L4 CRISPLD1 CSH1 CSMD3 CSNK1A1 CSRNP3 CSTF3 CSTPP1 CTAGE9 CTNNAL1 CTNNBL1 CTSV CTTNBP2 CUL3 CWC27 CXADR CYB5A CYC1 CYP2A6 CYP2A7 CYP4A22 CYP7B1 CYTL1 DAB1 DAB2IP DAO DBN1 DCAF8 DCC DCHS1 DCHS2 DCLRE1A DCSTAMP DDHD1 DDHD2 DDX10 DDX39A DDX5 DDX51 DDX59 DDX60L DEF8 DENND2B DENND4C DENND5B DEPDC7 DEXI DGCR6L DGCR8 DGKG DGKH DGKQ DHX57 DICER1 DIDO1 DIPK1C DLX6 DMKN DMRT1 DMRTA1 DMXL1 DNAAF19 DNAH2 DNAH5 DNAH8 DNAH9 DNAI4 DNAJB7 DNAJC13 DNAJC5B DNAJC6 DOCK10 DOCK6 DOK7 DOP1A DPPA4 DPYD DRC11 DSG4 DST DUT DYNC1H1 DZANK1 DZIP3 EAPP EBI3 EBNA1BP2 ECT2L EDARADD EEPD1 EFCAB6 EFNB2 EFNB3 EGFLAM EHD1 EIF2AK2 EIF3A EIF3B EIF4E2 EIF4G3 EIF5 EIF5B ELAC2 ELF3 ELF5 ELOA2 ELOVL5 EMC7 EMC8 EMG1 EMILIN1 EML4 EMSY ENAH ENAM ENPP1 ENTPD1 EP400 EPB41L2 EPC1 EPHA7 EPHA8 EPO EPS15 ERC2 ESR1 ESR2 ETNK1 ETNPPL ETS1 F11R F2RL2 F5 FAABTP FADS6 FAM131C FAM13A FAM209A FAM3C FAM53A FANCA FANCG FANCM FARS2 FAT4 FBN1 FBN2 FBXL3 FBXO21 FBXO33 FBXO8 FBXO9 FCAMR FCGBP FCMR FEM1B FGF10 FGF7 FH FHIP1B FHOD1 FHOD3 FICD FILIP1 FITM2 FLG2 FLRT2 FLYWCH1 FMNL2 FNIP1 FOLH1 FOXG1 FOXJ2 FOXP1 FOXP2 FRAS1 FRMD5 FRS2 FUBP1 GABRR1 GADL1 GALNT13 GAS2L1 GASK1B GBA1 GBP7 GBX1 GCC2 GCFC2 GDAP1L1 GDF10 GFI1 GFM1 GIGYF2 GIMAP1 GLCCI1 GLE1 GLG1 GLOD4 GLRA3 GMIP GNAS GNGT2 GOLGA6L4 GOLGA8G GOLIM4 GPAT4 GPR179 GPR25 GPR88 GRB7 GREB1 GRIK4 GRIN2B GRIN3A GRIP1 GRM1 GRP GSDMC GSR GSTA1 GTF3C4 GUF1 GZMK H1-1 HAPLN3 HAS2 HAS3 HAT1 HBG1 HCFC2 HCLS1 HCN4 HCRTR2 HDAC2 HDAC5 HDAC7 HDAC9 HDHD5 HEATR1 HECTD4 HECW1 HECW2 HELZ HERC1 HEY2 HFM1 HID1 HIGD1A HIPK3 HIRA HIVEP1 HIVEP3 HK1 HMCN1 HMGB2 HMGCL HMGCLL1 HNF1B HNF4G HNMT HNRNPC HNRNPF HNRNPU HOXA1 HOXA3 HOXC8 HOXD11 HPN HS3ST3A1 HSD17B13 HSPA4 HSPH1 HTR4 HTR7 HTT HYAL3 IARS1 ICA1 IDI1 IDUA IFI27 IFIT1 IFIT2 IFNE IFT172 IGDCC3 IGF1R IGFN1 IGSF10 IGSF21 IKZF5 IL16 IL17D IL2 IL22RA2 IL38 IL6ST IL7R INHBA INPP5E INPP5J INSYN2A INTS1 INTS2 INTS3 INTS4 INTS6 INTS9 IPO9 IQCC IQGAP2 IRF1 IRF2BPL IRS2 ITGA3 ITGA7 ITGA9 ITGAL ITGB5 ITGB8 ITIH5 ITPR1 ITPR2 IWS1 JPH3 JUP KASH5 KAT5 KAT6A KATNIP KCNC2 KCNG2 KCNJ10 KCNJ16 KCNK10 KCNK5 KCNMA1 KCNQ2 KCNT2 KCTD15 KCTD18 KDM2B KDM3B KDM6B KDR KEL KIAA0753 KIAA1755 KIF16B KIF1A KIF20B KIF21A KIF26A KIF27 KIF7 KIR3DL2 KLF4 KLHL27 KLHL31 KLHL32 KLHL36 KLK15 KLK4 KLRC1 KMT2A KMT2C KRIT1 KRT1 KRT24 KRT39 KRTAP13-3 KRTAP4-1 KRTAP4-11 KRTAP4-6 KRTAP4-9 KRTAP9-9 LAMA3 LAMA4 LAMB4 LBR LCE2B LCP2 LEPR LGI3 LGR5 LHCGR LHX8 LILRB1 LIMCH1 LIMS1 LMAN1 LMBRD1 LONP2 LPAR5 LPL LRATD1 LRCH1 LRIG1 LRP12 LRP1B LRRC10 LRRC15 LRRC17 LRRC28 LRRC30 LRRC32 LRRC37B LRRC41 LRRC49 LRRC4C LRRC8C LRRCC1 LRRIQ1 LRWD1 LSS LTBP2 LTN1 LUZP1 LY75 LYST MAB21L4 MACC1 MACF1 MACO1 MAGI1 MAGOH MAMDC4 MAML2 MAML3 MAP1A MAP1S MAP2 MAP2K1 MAP2K5 MAP2K7 MAP3K4 MARF1 MAS1L MATCAP1 MBD2 MBD3 MBOAT1 MBP MCAM MCF2L2 MCL1 MCM3AP MECOM MED12L MED15 MEGF10 MEGF6 MESD MESP2 METAP2 METTL5 MGAT4A MGAT4C MICAL1 MICAL2 MICAL3 MICU1 MIDEAS MIDN MINK1 MKI67 MLKL MLLT3 MMP1 MMP11 MMP12 MMRN1 MMUT MNT MOV10 MRPS35 MSH4 MSRA MST1 MSTO1 MTA3 MTERF4 MTUS1 MUC17 MUC2 MUC5B MUC7 MUCL3 MUSK MVP MYBBP1A MYBPC2 MYCBP2 MYH11 MYH15 MYH8 MYL10 MYL6 MYO18A MYO1B MYO1E MYO1F MYO1H MYO5B MYO6 MYO7A MYO9A MYOM1 MYPOP MYT1 N4BP2 NAA25 NAGK NANOS1 NAP1L1 NAV1 NAV3 NBAS NBN NBPF1 NBPF10 NBPF14 NCALD NCAPD2 NCOA3 NCOA6 NCOR2 NCR1 NEB NECAB3 NECTIN4 NEDD9 NEMF NETO1 NFASC NFX1 NGEF NHLRC2 NHSL3 NIPBL NKTR NKX2-4 NLN NLRC5 NLRP1 NLRP11 NME8 NMUR2 NNT NOL7 NOTCH1 NOTCH3 NPAS1 NPIPB5 NPR2 NPR3 NPTX1 NPVF NR5A1 NRXN1 NSD3 NSMAF NSMCE1 NUMA1 NUP107 NUP133 NYAP1 OBSCN OCA2 ODAD1 ODC1 OGDHL OLFM3 OMD OPN3 OR10A7 OR10C1 OR10G9 OR10J1 OR10Z1 OR14I1 OR1C1 OR2A25 OR4N4 OR51F2 OR52E4 OR5AC2 OR5AN1 OR5K2 OR5L1 OR5V1 OR6C70 OR6F1 OR7D4 OR7G1 OR8H2 OR8U1 ORC4 OSM OTUB2 OTUD7B OXA1L P4HA3 PAK1 PALM2AKAP2 PAM PAMR1 PANK2 PAPOLG PAPPA PARN PARP10 PAX3 PAX5 PAXBP1 PBX1 PCDHA8 PCDHAC2 PCDHB11 PCDHB7 PCDHGA5 PCDHGC5 PCLO PCNP PCNX2 PCSK9 PCTP PDE12 PDE4D PDE4DIP PDE6B PDE6C PDIA2 PDIA5 PDLIM7 PDS5B PDX1 PGAP4 PGF PGGT1B PHACTR2 PHF12 PHF3 PHRF1 PIK3C2G PIK3CB PIK3R6 PKD2L2 PKHD1 PKLR PKP3 PLA2G12A PLCB2 PLCD3 PLEC PLEKHA7 PLEKHG7 PLEKHH1 PLK2 PLOD1 PLPP4 PLXNA1 PMFBP1 POLDIP2 POLE POLM POLN POLR1F POLR1G POM121C PON1 PON2 POTEH POU6F2 PPARA PPARGC1B PPCS PPHLN1 PPP1CB PPP1R3A PPP1R9A PPP2R5A PPP6R1 PPP6R3 PRAM1 PRDM10 PRDM2 PRDM4 PRDM7 PREX1 PRG4 PRKDC PRLHR PRMT2IP PRMT9 PRP4K PRPF40A PRR13 PRR35 PRTN3 PRUNE2 PSCA PSD PSD3 PSG4 PSMB4 PSMD1 PSMD13 PSMG1 PTCH1 PTGDS PTPN13 PTPN21 PTPRB PTPRN2 PTPRS PTPRT PTRH1 PUM2 PVRIG PXDN PYROXD1 QSER1 R3HCC1L RAB13 RAB1A RAB33B RAB3GAP1 RABGAP1L RALGAPA2 RASGEF1C RASSF6 RBM25 RBM26 RBM33 RBM4 RBM43 RBM45 RBP3 RBPJ RC3H2 RCBTB2 RCL1 RDH8 REN RFX2 RFX7 RGL2 RGL4 RGPD3 RGPD4 RGS4 RHBG RILP RIN3 RIPK4 RIPOR3 RMND1 RNF112 RNF180 RNF20 RNF213 RNF220 ROCK2 RORB RPE RPE65 RPL30 RPS12 RPS6KB2 RPS6KL1 RPTN RRH RSPO3 RTN3 RTTN RUBCN RUNX1 RUNX2 RUSC2 RUVBL2 RXFP3 RYR3 S100A3 S100A7 SALL3 SAMD9L SAP18 SARDH SCAF1 SCAF11 SCAPER SCMH1 SCN9A SCUBE2 SDF2 SEC16A SECISBP2 SECISBP2L SEL1L3 SEMA3E SEMA6A SERINC5 SERPINA3 SERPINA9 SERPING1 SETD2 SGIP1 SH3PXD2A SH3RF1 SH3YL1 SHOC1 SHTN1 SIAH3 SIGLEC11 SIN3A SIN3B SIPA1L1 SIPA1L2 SIPA1L3 SIRPB1 SKIC3 SKIDA1 SLAMF1 SLC12A5 SLC13A4 SLC16A3 SLC17A3 SLC17A4 SLC19A1 SLC20A1 SLC22A12 SLC22A6 SLC25A12 SLC25A23 SLC25A41 SLC2A13 SLC31A2 SLC32A1 SLC35G5 SLC36A3 SLC38A10 SLC39A4 SLC46A1 SLC4A3 SLC5A5 SLC6A3 SLC71A1 SLC75A1 SLC7A1 SLC7A9 SLC8A1 SLC9D1 SLCO1C1 SLFN11 SLIT1 SLITRK5 SLMAP SMARCA4 SMG1 SMOC1 SMPD4 SMTNL1 SMUG1 SMYD4 SNED1 SOFU1 SOX8 SPA17 SPATA2L SPATA31A6 SPATA31C2 SPATA31D1 SPATA31G1 SPG11 SPOCK3 SPOUT1 SPRED3 SPRR2F SPRY4 SPSB2 SPTA1 SPTBN5 SRCIN1 SRD5A2 SRPK1 SRRM2 SRRT SSH1 ST18 ST7 STAG3 STEAP2 STK11 STK31 STRADB STRN4 SUCLG2 SUCNR1 SUMO4 SYCE1 SYNE3 SYNGAP1 TACC2 TACSTD2 TAF15 TAF2 TAF5L TAF9 TARBP1 TARS2 TAS2R42 TAS2R9 TASOR2 TAT TBC1D1 TBC1D16 TBC1D17 TBC1D2B TBC1D3F TBC1D9B TBKBP1 TBP TBX15 TBX18 TCF12 TDG TECPR1 TECPR2 TEPSIN TERT TESMIN TFDP2 TG TGFB1I1 TGM2 THOC5 THSD4 THSD7B TIAM2 TIGD6 TIGIT TIMD4 TIMM50 TLE1 TLR2 TLR6 TM9SF2 TMCC1 TMEM100 TMEM126A TMEM130 TMEM131L TMEM132B TMEM181 TMEM41B TMEM45A TMEM62 TMEM72 TMEM88 TMPO TMPRSS11F TMPRSS12 TMTC3 TMX1 TNC TNFRSF21 TNFRSF6B TNK2 TNKS TNNC2 TNNT3 TNPO3 TNR TNRC18 TNRC6B TNS2 TP63 TPM3 TPRA1 TPRN TRAF6 TRAPPC9 TRHDE TRIB2 TRIM21 TRIM25 TRIM9 TRIO TRIOBP TRMT13 TRPM1 TRPM2 TRPM3 TRPV2 TSC1 TSC22D1 TSC22D4 TSHZ2 TSHZ3 TSNAX TSPYL1 TTBK2 TTC3 TTC39B TTC7A TTLL5 TTN TUBB4A TUBGCP5 TULP4 TUT4 TUT7 TXNRD1 UBA6 UBAC2 UBC UBE2F UBE3A UBQLN4 UBR2 UGT1A1 UGT2B15 UGT2B7 UGT8 ULBP2 UNC5C UNC5D UPF1 UPF2 URI1 USH2A USP17L17 USP20 USP34 USP38 USP4 USP47 USP6NL USP7 UTP6 UTRN VAC14 VAMP3 VAV3 VCAM1 VCL VEZT VGF VGLL3 VHL VIRMA VPS13A VPS13C VPS13D VPS33A VPS35L VPS39 VRTN VSTM2A VWA8 VWCE WAC WASF1 WDFY3 WDR25 WDR62 WDR73 WDR86 WDR90 WNT7B XBP1 XPA XRCC4 XRCC5 ZAN ZBBX ZBP1 ZBTB24 ZBTB25 ZBTB47 ZC3H13 ZC3H14 ZCCHC17 ZCWPW1 ZDHHC21 ZFHX3 ZFHX4 ZFP36 ZFR ZFTA ZIC5 ZNF100 ZNF106 ZNF117 ZNF195 ZNF208 ZNF215 ZNF235 ZNF253 ZNF254 ZNF257 ZNF267 ZNF281 ZNF304 ZNF333 ZNF334 ZNF347 ZNF367 ZNF384 ZNF391 ZNF416 ZNF43 ZNF430 ZNF431 ZNF446 ZNF493 ZNF551 ZNF563 ZNF567 ZNF57 ZNF572 ZNF583 ZNF585A ZNF592 ZNF608 ZNF609 ZNF611 ZNF616 ZNF626 ZNF629 ZNF678 ZNF679 ZNF681 ZNF689 ZNF708 ZNF727 ZNF732 ZNF736 ZNF737 ZNF738 ZNF761 ZNF780A ZNF790 ZNF814 ZNF816 ZNF823 ZNF83 ZNF830 ZNF831 ZNF836 ZNF844 ZNF85 ZNF862 ZNF91 ZNF92 ZNF93 ZNF99 ZNFX1 ZSCAN1 ZSCAN10 ZZEF1

Column: 40478_2014_167_MOESM1_ESM.xlsx-Supplementary_Table_6-Hugo_Symbol
Genes (721): ABCB1 ABCC2 ABCC4 ABCG2 ABI1 ABL1 ABL2 ABLIM1 ABO ACAD10 ACOXL ACSL3 ACSL6 ADAMTS19 ADAMTSL3 ADGRA2 ADGRL3 ADH1C ADH7 AFDN AFF1 AFF3 AGTRAP AKT1 AKT2 AKT3 ALDH2 ALK ALOX12B AMER1 ANK2 ANXA13 ANXA7 ANXA8 AOPEP AP2B1 APC APOM AR ARAF ARFRP1 ARHGAP26 ARHGAP6 ARID1A ARID1B ARID2 ARID4B ARID5B ARL6IP6 ARNT ASCL1 ASXL1 ATF1 ATIC ATM ATR ATRNL1 ATRX AURKA AURKC AXL BAIAP2L1 BAP1 BAZ2B BCHE BCL2 BCL2A1 BCL2L12 BCL2L2 BCL6 BCOR BCORL1 BCR BIRC2 BIRC3 BIVM BLM BMPR1A BMX BRAF BRCA1 BRCA2 BRD4 BRIP1 BUB1 BUB1B CADM2 CAMK1D CARD11 CARS1 CATSPERT CAV1 CBFB CBL CBLB CBLC CCDC170 CCDC178 CCDC6 CCHCR1 CCND1 CCND2 CCND3 CCNE1 CD274 CD58 CD79A CD79B CDC73 CDH1 CDH13 CDH2 CDH20 CDH4 CDH5 CDK1 CDK12 CDK2 CDK4 CDK5 CDK6 CDK8 CDKN1A CDKN1B CDKN2A CDKN2C CEP152 CHEK1 CHEK2 CHRM3 CHRNA3 CHUK CIC CIITA CLPTM1L CLTC CLTCL1 CMKLR1 CNNM3 CNTN4 COL1A1 COL27A1 COP1 CREBBP CRLF2 CRTC1 CRTC2 CSF1R CSMD1 CTBP2 CTDSPL CTNNA1 CTNNA2 CTNNB1 CUBN CUX1 CYLD CYP1B1 CYP2C19 CYP2C8 CYP2D6 CYP2D7 CYP3A4 CYP3A5 DAB2 DAPK1 DAXX DBN1 DCAKD DCC DCN DDB2 DDIT3 DDR1 DDR2 DDX5 DDX6 DEPDC5 DICER1 DIS3 DLC1 DMD DMRT1 DNAH9 DNMT1 DNMT3A DOCK1 DOT1L DPP6 DPYD DSCAM EED EEFSEC EGFR EHBP1 EIF4E2 ELF3 ENOSF1 EP300 EPHA1 EPHA3 EPHA4 EPHA5 EPHA6 EPHA7 EPHA8 EPHB1 EPHB4 EPHB6 EPRS1 ERBB2 ERBB3 ERBB4 ERBIN ERC1 ERCC2 ERCC3 ERCC4 ERCC5 ERCC6 ERG ESR1 ESR2 ESRP1 ETV1 ETV4 ETV6 EVC EWSR1 EXT1 EXT2 EYS EZH2 FAM135B FANCA FANCB FANCC FANCD2 FANCE FANCF FANCG FANCI FANCL FANCM FARS2 FAS FAT3 FBH1 FBXO31 FBXW7 FCGR3A FCGR3B FCHSD1 FCRL4 FES FGFR1 FGFR2 FGFR3 FGFR4 FH FHIT FKBP9 FLCN FLNB FLT1 FLT3 FLT4 FOXA1 FOXL2 FOXO1 FOXO3 FOXP4 FSCB FSHR FUBP1 FUS FYN GALNT17 GATA2 GATA3 GATA4 GATA6 GLI1 GLI2 GLI3 GMPS GNA11 GNAQ GNAS GOLPH3 GOPC GPC3 GRIK1 GRK5 GRM7 GSK3B GSS GSTM5 GSTP1 GUCY1A2 GXYLT2 H3-3A HCN1 HECTD4 HELQ HGF HIF1A HIP1 HLA-A HLA-B HLA-F HLA-G HMGCLL1 HNF1A HRAS HSP90AA1 HSP90AB1 HYKK ID3 IDH1 IDH2 IGF1R IGF2 IGF2R IKBKE IKZF1 IKZF3 IL17F IL21R IL6ST IL7R INF2 INPP4B INSIG1 INSR IRS2 ITGA6 ITGAV ITK ITPA JAK1 JAK2 JAK3 JAZF1 JUN KAT6A KAT6B KCNB2 KCNIP1 KCNIP4 KDM5A KDM5B KDM5C KDM6A KDM6B KDR KEAP1 KIAA0825 KIAA1549 KIF13A KIT KLF6 KMT2A KMT2C KNL1 KRAS LAMA1 LAMA5 LDAH LHFPL3 LIFR LMO1 LMO2 LMO3 LRIT3 LRMDA LRP1B LRP2 LRP6 LRRFIP2 LTK LYN MACROD2 MAGI1 MAGI3 MALT1 MAML2 MAN1B1 MAN2A1 MAP2K1 MAP2K2 MAP2K4 MAP3K1 MAP3K5 MAP3K7 MAP3K8 MAP3K9 MAPK1 MAPK3 MARCHF1 MARVELD3 MATN2 MCL1 MCTP1 MDM2 MDM4 MECOM MED12 MEF2B MEN1 MET MITF MLH1 MLLT11 MLPH MMP14 MPL MRE11 MSH2 MSH6 MSN MTBP MTHFR MTOR MTUS2 MUC1 MUTYH MYB MYBL1 MYC MYCL MYH1 MYH11 MYH9 MYNN NAA25 NALF1 NBAS NBN NDUFS4 NEK10 NEK3 NF1 NF2 NFE2L2 NFKB1 NFKBIA NFKBIZ NKAIN2 NKX2-1 NME7 NOTCH1 NOTCH2 NOTCH3 NOTCH4 NPM1 NPRL2 NPRL3 NQO1 NR4A2 NR5A2 NRP2 NSD1 NSMAF NTRK1 NTRK2 NTRK3 PABPN1 PAH PAK3 PAK5 PALB2 PARG PATJ PATZ1 PAX5 PBRM1 PCSK2 PDCD1LG2 PDCD6IP PDE4D PDGFRA PDGFRB PDPK1 PER1 PGGT1B PHF6 PHLPP2 PIK3C2B PIK3CA PIK3CG PIK3R1 PIM1 PKHD1 PLCE1 PLCG1 PML PMS1 PMS2 PNRC1 POU2AF3 PPARG PPP2R1A PPP2R2B PPP2R2C PPP4R3B PRAME PRB2 PRDM1 PRDM2 PREX2 PRF1 PRKAR1A PRKCI PRKCZ PRKDC PRKG1 PRKN PRPF40B PRPF8 PRR5-ARHGAP8 PRR5L PSMD1 PSMD13 PSMG4 PTCH1 PTCH2 PTGFRN PTK2 PTK2B PTPN11 PTPN12 PTPN13 PTPRD QKI QRFPR RACK1 RAD21 RAF1 RANBP2 RARA RASSF8 RB1 RBL2 RBMS3 RECQL4 REL RET RGS17 RHEB RHPN2 RICTOR RILP RIPK3 RMDN2 RNF213 RNF43 ROBO1 ROBO2 ROS1 RPL26 RPN1 RPTOR RSPO2 RSPO3 RUNX1 RUNX1T1 RXRA SBDS SDHA SDHAF2 SDHB SDHC SDHD SEC31A SEMA5B SEMA6D SEPTIN5 SEPTIN6 SERP2 SETBP1 SETD2 SF1 SF3B1 SGCG SGK1 SGK3 SH2B3 SH3KBP1 SIX4 SKAP1 SLC14A1 SLC19A1 SLC22A2 SLC22A3 SLCO1B3 SLITRK6 SMAD2 SMAD3 SMAD4 SMAD7 SMARCA4 SMARCB1 SMC1A SMC3 SMO SMYD3 SNCAIP SOD2 SOX10 SOX5 SOX9 SP3 SPATA16 SPIRE1 SPTAN1 SQSTM1 SRC SRGAP3 SS18 SSX1 STAG1 STAG2 STAT3 STAT6 STIL STK11 SUFU SULT1A1 SUZ12 SYK SYN3 SYNE1 SYNPO2 SYT1 SZRD1 TAB2 TACC3 TAFA5 TARBP2 TARP TBX22 TCF3 TCF4 TCF7L1 TCF7L2 TEC TENT5C TERT TET1 TET2 TET3 TFDP1 TFG TGFBR2 TIAM1 TIPARP TLR4 TMPRSS15 TMPRSS2 TMTC2 TNC TNFAIP3 TNFRSF11A TNFRSF14 TNKS TNKS2 TNNT3 TNRC6B TOE1 TOP1 TP53 TP63 TP73 TPM4 TPMT TRIM24 TRIM33 TRIM34 TRIM48 TRIM62 TSC1 TSC2 TSEN2 TSHR TTC21B TTC7A TVP23A TYMS U2AF1 UBE2E1 UGT1A5 UGT1A8 UMPS UNC5C USP8 USP9X UVRAG VHL WNK1 WRN WT1 WTAP XPA XPC XPO1 XXYLT1 YAP1 ZBTB16 ZBTB20 ZBTB38 ZMIZ1 ZMYM2 ZNF217 ZNF276 ZNF365 ZNF577 ZNF668 ZNF708 ZNRF3 ZRSR2
